Gene lists read by software from the paper's tables and supplementary files (Rummagene). Names were converted to human gene symbols, whatever the organism studied; row order is not kept.

Genes (190): AAK1, ACOX3, ACSS2, ACTB, ACTL6A, ADAM20, ADH5, AGBL2, AGMAT, AGRN, AKIP1, ALG6, ALOX5, ALYREF, ANKRD40, ANKRD9, ANXA2R, ARID1A, ARID4A, ARMC8, ARPC2, ARPC4, ASCL2, ATG13, ATG9A, ATP6AP1, ATR, ATRIP, B4GALT4, BAZ1B, BROX, C17orf67, CAVIN2, CCDC134, CCNI, CELF6, CFL1, CIDEB, CISD2, CKMT2, CLPTM1L, CNOT3, CNOT8, CTF1, CYP4X1, DBF4, DEF8, DGKA, DRC2, EDDM3A, EMC3, ENC1, ERC2, EXOC4, FAM228B, FAM241A, FAM50A, FBXL3, FBXO11, FBXO6, FCGRT, FEZ2, FNIP2, FOXH1, FRAT1, FSCN1, FSIP1, GALNT11, GATAD1, GNA15, GSDMB, GTF2A1L, GTPBP2, HAS1, IDE, IFNA10, IGK, IL18BP, IL21R, IRAK1, IRAK1BP1, IRF5, ITIH4, JDP2, KLC1, KLF12, KLF3, KMT2D, KXD1, LAT, LIME1, LONRF3, LRRC8B, M6PR, MAD2L1BP, MAP3K1, MAT2B, MC4R, MDH1, MED30, MEF2A, METTL5, METTL6, MOV10, MRPS35, MS4A6A, MSANTD3, MT1F, MT2A, MTPN, MUSTN1, NAIF1, NDUFA8, NEDD8, NME9, NOD1, NRARP, NUP107, OGDH, OGFOD1, PAM16, PBLD, PDE9A, PET117, PHC1, PIGG, PLEKHM2, PLXDC1, POGK, POU2AF1, POU5F2, PPP2CA, PTPN23, RAB18, RASGEF1A, RCOR3, RDH14, SBSPON, SCN3A, SCYL3, SELENOM, SGO2, SGTA, SIRT1, SLC23A1, SLC25A34, SLC26A11, SLC36A1, SLC5A3, SLC6A8, SLC9A6, SNRK, SNX9, SPATA1, SPATA2, SPDEF, STIMATE, SUMO1, SURF1, TAS2R16, TDRD7, TEX10, TIMP2, TK2, TMCO6, TRAPPC12, TREX1, TRIM71, TSLIG3C, TUT4, TYROBP, VAMP5, VPS37C, WASHC5, YRDC, YWHAB, ZBTB11, ZBTB16, ZDHHC20, ZDHHC4, ZFAND2B, ZGPAT, ZMYND11, ZNF160, ZNF182, ZNF587B, ZNF692, ZNF700, ZNF766, ZXDC
Column: 12931_2019_1085_MOESM4_ESM.xlsx-A_Top_25_loadings_tPCs-GeneID
Caption: Examining the top loadings of tPC2 and tPC**4**  a. Top 25 loadings by magnitude for each tPC. b. Top 25 loadings by magnitude for each pPC. c. Top 10 positively and negatively enriched pathways and their enrichment scores as shown in the heatmap in Fig. 4b. d. Top 25 significantly enriched positive and negative pathways (FDR P < 0.01) for the loadings of tPC1–9. (XLSX 103 kb)

Genes (54): ATF2, CD247, CD28, CD3D, CD3E, CD3G, CD4, CD40, CD40LG, CD80, CD86, FOS, FOSB, FOSL1, FOSL2, GATA3, IFNG, IFNGR1, IFNGR2, IL12A, IL12B, IL12RB1, IL12RB2, IL13, IL18, IL2, IL2RA, IL2RB, IL2RG, IL4, IL4R, IL5, JAK1, JAK2, JUN, JUNB, JUND, MAF, NCOR2, NFATC1, NFATC2, NFKB1, NFKB2, REL, RELA, RELB, RUNX3, STAT1, STAT4, STAT6, TBX21, TNFRSF9, TNFSF9, TYK2
Column: 12931_2019_1085_MOESM5_ESM.xlsx-A_Th1_and_Th2_pathway-Gene
Caption: correlations with Haemophilus and Moraxella respectively in both microbiome and qPCR datasets (Additional file **5**)  Spearman correlation of individual genes in the top two pathways. a. tPC2 and b. tPC4 with Haemophilus and Moraxella in both microbiome and qPCR datasets. (XLSX 32 kb)

Genes (60): ATF2, B2M, CCL3, CCL4, CCR5, CD247, CD3D, CD3E, CD3G, CD4, CD8A, CD8B, EOMES, FASLG, FOS, GADD45B, GADD45G, GZMA, GZMB, HLX, IFNG, IL12A, IL12B, IL12RB1, IL12RB2, IL18, IL18R1, IL18RAP, IL1B, IL1R1, IL2, IL2RA, IL2RB, IL2RG, IL4, JAK2, LCK, MAP2K3, MAP2K6, MAPK14, MTOR, NFKB1, NFKB2, NOS2, PPP3CA, PPP3CB, PPP3R1, RAB7A, RELA, RELB, RIPK2, SOCS1, SPHK2, STAT1, STAT3, STAT4, STAT5A, STAT6, TBX21, TYK2
Column: 12931_2019_1085_MOESM5_ESM.xlsx-A_IL12_pathway-Gene

Genes (57): ADAR, EGR1, GBP2, IFI27, IFI35, IFI6, IFIT1, IFIT2, IFIT3, IFITM1, IFITM2, IFITM3, IFNA1, IFNA10, IFNA14, IFNA16, IFNA17, IFNA2, IFNA21, IFNA4, IFNA5, IFNA6, IFNA7, IFNA8, IFNAR1, IFNAR2, IFNB1, IP6K2, IRF1, IRF2, IRF3, IRF4, IRF5, IRF6, IRF7, IRF8, IRF9, ISG15, ISG20, JAK1, MX1, MX2, OAS1, OAS2, OAS3, OASL, PSMB8, PTPN1, PTPN6, RNASEL, SOCS1, SOCS3, STAT1, STAT2, TYK2, USP18, XAF1
Column: 12931_2019_1085_MOESM5_ESM.xlsx-B_IFN_alpha_beta_pathway-Gene

Genes (67): B2M, CALR, CANX, CD4, CD74, CD8A, CD8B, CIITA, CREB1, CTSB, CTSS, HSP90AA1, HSP90AB1, HSPA1A, HSPA1B, HSPA1L, HSPA2, HSPA4, HSPA5, HSPA6, HSPA8, IFI30, IFNA1, IFNA10, IFNA13, IFNA14, IFNA16, IFNA17, IFNA2, IFNA21, IFNA4, IFNA5, IFNA6, IFNA7, IFNA8, KIR2DL1, KIR2DL2, KIR2DL3, KIR2DL4, KIR2DL5A, KIR2DS1, KIR2DS3, KIR2DS4, KIR2DS5, KIR3DL1, KIR3DL2, KIR3DL3, KLRC1, KLRC2, KLRC3, KLRC4, KLRD1, LGMN, LTA, NFYA, NFYB, NFYC, PDIA3, PSME1, PSME2, PSME3, RFX5, RFXANK, RFXAP, TAP1, TAP2, TAPBP
Column: 12931_2019_1085_MOESM5_ESM.xlsx-B_antigen_presentation_pathway-Gene

Paper: PMC6555748
